Paper: PMC12805958
Gene lists read by software from the paper's tables and supplementary files (Rummagene). Names were converted to human gene symbols, whatever the organism studied; row order is not kept.

Column: iovs-67-1-17_s004.xlsx-Sheet1-Unnamed_2
Genes (126): KRAS, TXNL4A, SETD1B, RPUSD2, MPST, UCHL3, NDC80, FAM133B, GOT1, FLII, RFX2, ADARB2, TIMM9, DNAJC19, KCTD9, FKBP15, SERPINB1, RBM6, FDFT1, LIMD2, STX18, INO80D, TM9SF4, TVP23B, BTBD17, HSPD1, WDR59, EXOSC8, SLX1A, UTP3, DNTTIP2, BUD31, SLC25A1, PDXK, RPL6, ROMO1, DGKD, GIN1, SKP2, ARF1, TRIP12, SUMO1, DCTN6, SHQ1, GNAI1, STYX, INPP5B, XRCC1, UQCRQ, DIDO1, PRCC, SLC25A29, EMC6, KLHL27, SLC52A3, MYCBP2, LAMTOR3, VAMP7, ASPHD1, POLR3K, ELOC, PIGZ, CWC27, MPHOSPH10, ABLIM2, ESRP1, SLC25A12, HYOU1, AMACR, CPTP, PHF5A, TENT4A, AP4B1, RAP1A, RNF114, SH3GL1, MCPH1, BLOC1S1, RAB29, EMC8, CYP7B1, MPV17L2, SH3GL3, RFX1, CNN3, VPS26C, RFX4, SEC11C, CSRP2, PRDX4, BOLA2B, SOS1, SLC4A1AP, ALDH18A1, DDX21, EMSY, DNAJC8, SRXN1, TWF1, RNF26, ESCO1, RABL6, STRN, ATP6V1C2, SKIC3, COG3, FHL2, PDHB, ELOVL3, ACTR8, ABR, TIMM13, TRMT9B, LITAF, LYRM4, CAMTA2, RASA1, NSF, BIN2, CCNB2, RPS5, DAD1, FKBP2, ZFAND2B, SYN3, GSTK1
